Source: Rummagene, which extracts columns of genes from supplementary tables. Genes are given as human symbols even where the study used another organism, and not in the table's order.

Genes (6): ATP2B1, ATP2B2, CA2, IL6, RPS17, SLC26A9
Column: 1349-0486-55-142.nxml--Target_genes
Caption: 8.5 µL of ultrapure water, were placed in LightCycler 8-Tube Strips (Roche Diagnostics GmbH). **Table 1**  Primers used for PCR analysis of the expression of cytokine receptors and eggshell formation-related genesCaBP-D28KPMCA1PMCA2CA2SLC26A9IL-6RPS17

Paper: PMC6756487
